Gene lists read by software from the paper's tables and supplementary files (Rummagene). Names were converted to human gene symbols, whatever the organism studied; row order is not kept.

Genes (1485): A1BG, A2M, AAK1, AAMDC, ABCA1, ABCC5, ABCD1, ABCE1, ABCG1, ABHD12, ABR, ABRACL, ACAT2, ACP2, ACP5, ACSL1, ACSL4, ACTB, ACTG1, ACTN1, ACTR1B, ADA, ADAM28, ADAMDEC1, ADAR, ADD3, ADGRE5, ADI1, ADISSP, ADORA3, ADPGK, AFDN, AFF3, AGO1, AGPAT2, AGR2, AGTRAP, AHCY, AHNAK, AHR, AIG1, AIMP1, AKAP6, AKR1B1, AKR7A2, ALDH2, ALOX5AP, AMDHD2, ANAPC16, ANKRD9, ANOS1, ANP32A, ANP32B, ANP32E, ANTXR1, ANXA2, ANXA5, ANXA6, AP1B1, AP2M1, APEX1, APH1A, APMAP, APOC1, APOE, ARF1, ARF5, ARHGAP26, ARHGAP30, ARHGAP4, ARHGAP45, ARHGAP6, ARHGDIA, ARHGEF12, ARHGEF40, ARID1B, ARID5A, ARL4A, ARL4C, ARL5A, ARL5B, ARL6IP1, ARLN, ARMC9, ARPC1A, ARPC2, ARPC4, ASAH1, ASCL2, ASMTL, ASPH, ASXL1, ATF3, ATF4, ATF7IP, ATG10, ATG2A, ATOSA, ATOX1, ATP13A1, ATP1B1, ATP2A3, ATP2B1, ATP5F1D, ATP5IF1, ATP5ME, ATP5MJ, ATP5PD, ATP5PF, ATP6AP1, ATP6V0D1, ATP6V0E1, ATP6V1A, ATP6V1B2, ATP6V1D, ATP6V1F, ATP6V1G1, ATPAF2, ATXN1, AVPI1, B2M, B3GNT5, B4GALT1, BAG1, BAIAP2, BARX1, BASP1, BATF3, BCAT1, BCL2A1, BDH2, BDP1, BEST1, BHLHE40, BID, BIN1, BLOC1S1, BLOC1S2, BLTP3A, BMF, BMP2K, BRD2, BRD8, BRI3, BRK1, BROX, BRWD3, BST2, BTG1, BUD23, BZW1, BZW2, C12orf75, C14orf119, C1QB, C1QBP, C1QC, C1orf54, C2, C3, C3AR1, C5AR2, C6orf62, CABLES1, CADM1, CALCOCO1, CALM1, CALM2, CALM3, CALR, CAMK1, CAMK1D, CAP1, CAPRIN2, CARD16, CARD9, CARHSP1, CASP4, CCDC107, CCDC170, CCDC50, CCDC69, CCDC85B, CCL2, CCL3, CCL3L1, CCL4, CCL4L2, CCNB1IP1, CCND1, CCND2, CCND3, CCNI, CCNL1, CCR3, CCT2, CCT4, CCT5, CCT6A, CCT8, CD151, CD163, CD180, CD1C, CD1D, CD1E, CD207, CD276, CD28, CD33, CD36, CD4, CD40, CD47, CD48, CD52, CD63, CD70, CD81, CD83, CD86, CD9, CD99, CDC34, CDC37, CDC42EP2, CDC42SE1, CDC50A, CDK6, CDKN1C, CDKN2A, CDV3, CEBPA, CFL1, CHCHD1, CHCHD10, CHD1, CHI3L1, CHMP3, CHMP4B, CHMP5, CHST15, CHURC1, CIB1, CIRBP, CISD2, CISD3, CKB, CKS2, CLDN7, CLEC10A, CLEC5A, CLEC7A, CLIC1, CLINT1, CLIP2, CLK1, CLN5, CLTA, CLTC, CMKLR1, CMPK2, CNBP, CNDP2, CNIH1, CNP, CNPY3, COA3, COA5, COL1A1, COL3A1, COL6A2, COLEC12, COMMD7, COPRS, COPS9, CORO1A, COX14, COX4I1, COX5B, COX7A2L, COX7C, COXFA4, COXFA4L3, CPM, CPNE1, CPQ, CPVL, CR1, CREG1, CRYBA2, CRYBA4, CRYBB1, CSF1R, CSF2RA, CSF3R, CSK, CSNK2B, CSRNP1, CST3, CSTB, CTDSP2, CTNNAL1, CTSA, CTSB, CTSD, CTSH, CTSL, CTSS, CTSZ, CXCL1, CXCL6, CXCL8, CXXC5, CYBA, CYBB, CYCS, CYP1B1, CYP27A1, CYP46A1, CYSLTR1, CYTH4, DAAM1, DAPK1, DBI, DBP, DCN, DCPH1, DCTN5, DCTPP1, DDAH2, DDIT3, DDIT4L, DDX21, DDX24, DDX27, DDX3X, DDX3Y, DDX5, DEK, DENND11, DERL2, DHCR7, DHRS3, DHRS7, DIAPH1, DIAPH2, DICER1, DLK1, DNAJA1, DNAJB1, DNASE2, DNTTIP2, DOCK10, DOCK4, DOK2, DPEP2, DPP7, DPYSL2, DRAP1, DSC2, DSE, DST, DUSP2, DUSP4, DUSP6, DVL3, DYNC1I2, DYNC1LI2, DYNLL1, EAPP, EBI3, EBP, ECHS1, EDEM2, EEF1B2, EEPD1, EFHD2, EFR3A, EGFL7, EGR1, EGR3, EHD4, EID1, EIF1, EIF1AX, EIF2AK2, EIF3A, EIF3J, EIF4A2, EIF4EBP1, EIF4EBP2, EIF4H, EIF5A, EIF5B, ELF1, ELOVL5, EMB, EMC3, EMC6, EMILIN2, EML4, EMP3, ENG, ENHO, ENO1, ENSA, ENY2, EPAS1, EPHX1, EPM2AIP1, EPRS1, EPS8, EPSTI1, ETF1, ETFRF1, ETHE1, ETS1, ETS2, ETV3, ETV5, EVI2A, EVI2B, EVI5, EVL, EZR, F13A1, FABP3, FADS1, FADS2, FAM107B, FAM110A, FAM110B, FAM120AOS, FAM133B, FAM13A, FAM20A, FAM20C, FAM53C, FAM89A, FAM89B, FAM91A1, FBL, FCER1A, FCER1G, FCGBP, FCGR1A, FCGR3A, FCHO2, FDFT1, FERMT3, FES, FFAR2, FGL2, FGR, FKBP15, FKBP1A, FKBP4, FLNA, FLNB, FMNL2, FMNL3, FMR1, FNBP1, FNBP4, FOLR2, FOS, FOSB, FOSL2, FRMD4B, FSCN1, FTH1, FTL, FUCA1, FUS, FXYD5, FYB1, G0S2, GABARAP, GABARAPL1, GABRE, GADD45B, GADD45GIP1, GAL3ST4, GALC, GALK1, GALNT10, GAS6, GATM, GCHFR, GCLC, GCNT1, GDE1, GDI2, GGA1, GGA2, GIMAP1, GIMAP8, GIPC1, GK, GLA, GLB1, GLIPR1, GLMP, GLO1, GLRX, GLUL, GM2A, GMFG, GNA15, GNAI1, GNAI2, GNB2, GNB4, GNG5, GNL3, GNPDA1, GNPTAB, GNS, GON7, GPAT3, GPBAR1, GPNMB, GPR137B, GPR183, GPR34, GPR84, GPRC5C, GPX3, GPX4, GPX7, GRB2, GRINA, GRK6, GRN, GSN, GSTO1, GSTP1, GSTZ1, GTF2A1, GTF2B, GTF2F1, GTF2H5, GTF2I, GYG1, GYPC, H1-10, H2AC6, H2AJ, H2AX, H3-3B, H6PD, HACD4, HAGHL, HAVCR2, HBD, HBEGF, HCK, HCST, HDGF, HDLBP, HEBP2, HERC5, HERPUD1, HES1, HES4, HEXA, HEXB, HHEX, HIF1A, HIGD2A, HIP1, HIPK2, HLA-A, HLA-B, HLA-C, HLA-DQA1, HLA-DQA2, HLA-E, HLX, HMGA2, HMGB2, HMGCS1, HMGN2, HMGN3, HMOX1, HNRNPA1, HNRNPA2B1, HNRNPA3, HNRNPAB, HNRNPC, HNRNPD, HNRNPDL, HNRNPH3, HNRNPM, HPCAL1, HPGDS, HPS3, HPS5, HRH1, HS3ST1, HSBP1, HSD17B14, HSD17B4, HSDL2, HSP90AA1, HSP90AB1, HSPA1A, HSPA1B, HSPB1, HSPD1, HVCN1, IARS2, ICA1, ICAM1, ICAM3, ID1, ID2, ID3, IDH1, IDH2, IDI1, IER2, IER3, IFI27L2, IFI35, IFI44, IFI44L, IFI6, IFIH1, IFIT1, IFIT2, IFIT3, IFITM2, IFITM3, IFNGR1, IGF2R, IGFBP4, IGFBP5, IGSF6, IKBIP, IL10RA, IL1B, IL27RA, IL6ST, IMPDH2, INAFM2, INPP5F, INPPL1, INSIG1, IPCEF1, IQGAP2, ISCU, ISG15, ITGA4, ITGAE, ITGAL, ITGAM, ITGAV, ITGB1BP1, ITGB2, ITGB7, ITM2C, ITPRIPL2, JAG1, JAML, JPT1, JTB, JUN, JUNB, JUND, KBTBD8, KCNE3, KCNK6, KCNQ1, KCTD12, KDELR2, KDM5B, KDM6B, KHDRBS1, KIAA0930, KIF2A, KLF10, KLF2, KLF4, KLF6, KTN1, LACC1, LAMP1, LAMP2, LAMTOR1, LAMTOR4, LAMTOR5, LAP3, LAPTM4A, LARS1, LBH, LBR, LCP1, LCP2, LDLR, LEPROT, LGALS1, LGMN, LILRA5, LILRB2, LILRB5, LMAN1, LMBRD1, LMNA, LMO2, LPAR6, LPCAT2, LRP1, LRPAP1, LRRC4, LRRFIP1, LSM3, LSM4, LSM8, LST1, LTB, LTC4S, LUM, LY86, LY96, LYPD1, LYPLAL1, LYRM2, LYRM4, LYSET, LYVE1, LYZ, MACROH2A1, MAD2L2, MAFB, MAFF, MAGED2, MALT1, MAN1C1, MAN2A1, MAP1LC3B, MAP3K8, MAP4, MAPKAPK3, MARCHF1, MARCKS, MARCKSL1, MARCO, MARK2, MBD4, MBOAT7, MBP, MCFD2, MCL1, MCRIP1, MCUR1, MDFI, MDH2, MDK, MDM2, ME1, MEF2A, MEF2C, MELTF, MERTK, METRN, METRNL, METTL26, MFSD1, MGLL, MGP, MGST3, MICOS13, MIDN, MIEN1, MIF, MILR1, MKNK1, MKNK2, MLXIP, MMD, MMP14, MMP2, MMP24OS, MMP9, MON1B, MORF4L1, MPEG1, MPHOSPH8, MPP1, MR1, MRAS, MRC1, MRC2, MRO, MRPL12, MRPL14, MRPL4, MRPL52, MRPS34, MRPS6, MS4A6A, MS4A7, MSN, MSRB2, MT-CO1, MT-ND2, MT-ND4L, MT-ND5, MT1X, MTDH, MTHFD2, MVD, MX1, MXD4, MYADM, MYDGF, MYL5, MYL6, MYL6B, MYO1F, MYO1G, MYO9B, MZT2A, N4BP2L2, NAA10, NAA38, NABP1, NAGK, NAGLU, NAMPT, NAP1L4, NAPRT, NARF, NBEAL1, NBR1, NCEH1, NCF2, NCF4, NCKAP1L, NCKAP5, NCOA4, NCSTN, NDN, NDUFA13, NDUFA2, NDUFA3, NDUFA5, NDUFA8, NDUFAF2, NDUFAF8, NDUFB5, NDUFB7, NECTIN2, NFE2L2, NFIL3, NFKBID, NHLRC3, NHP2, NIBAN1, NKG7, NLRP3, NME1, NME3, NMRK1, NOL7, NOP10, NOP56, NOP58, NPC1, NPC2, NPDC1, NPEPPS, NPL, NPM1, NQO2, NR1H3, NR4A1, NR4A2, NR4A3, NRIP1, NRP1, NSA2, NT5C, NTAN1, NUAK1, NUCB1, NUCLEOLIN, NUDT14, NUP214, NUPR1, OARD1, OAS1, OAZ1, OGFRL1, OLFML2B, OLFML3, ORAI3, ORMDL1, ORMDL2, OSTM1, OTOA, OTULINL, OXLD1, P2RY13, P2RY6, P4HA1, P4HB, PA2G4, PABPC1, PADI2, PAK1, PAK2, PALLD, PARM1, PARP14, PARP9, PARVB, PCBP2, PCDH12, PCGF5, PCM1, PCNA, PCYOX1, PDCD5, PDCD6, PDE4B, PDIA3, PDK4, PDLIM2, PEBP1, PECAM1, PEPD, PER1, PFDN5, PFN1, PGK1, PHAX, PHB1, PHF20, PHF23, PHLDA2, PICALM, PIM1, PIM3, PKD2L1, PLA2G7, PLAUR, PLBD1, PLD3, PLD4, PLEK, PLEK2, PLEKHO1, PLK2, PLOD2, PLOD3, PLP2, PLSCR1, PLXDC2, PLXNC1, PMAIP1, PNN, PNP, PNRC1, POGZ, POLD4, POLR2J, POLR2L, POLR3D, POR, POSTN, PPDPF, PPIA, PPIF, PPM1N, PPP1R10, PPP1R11, PPP1R14B, PPP1R15A, PPP1R9B, PPP4R3A, PPP6R1, PRDM1, PRDX1, PRDX6, PRELID1, PRKAR1A, PRKCA, PRKCSH, PRKDC, PRMT1, PRMT2IP, PROCR, PRR15, PRXL2A, PSAP, PSMA7, PSMC4, PTAFR, PTGS2, PTMA, PTMS, PTN, PTPN12, PTPN6, PTPRC, PTPRE, PTRHD1, PUM3, PXDC1, PYCARD, PYGL, QKI, QPRT, RAB13, RAB14, RAB18, RAB20, RAB31, RAB32, RAB3IL1, RAB42, RAB5C, RAB5IF, RAB7B, RAB9A, RABGAP1L, RAC2, RACK1, RAD23A, RALGAPA2, RALY, RAMP1, RAN, RANBP1, RAP1A, RAP1GDS1, RAP2B, RARRES2, RASA2, RASGEF1B, RASSF1, RASSF2, RBM25, RBM33, RBM38, RBM39, RBP1, RBPJ, RCOR1, REEP5, REL, RETN, REV3L, RFC2, RFLNB, RGCC, RGS1, RGS10, RGS2, RHOA, RHOBTB3, RHOC, RILPL2, RLF, RNASE6, RNASEH2C, RND3, RNF115, RNF13, RNF135, RNF149, RNF168, RNF170, RNF181, RNF213, RNF7, RNMT, RPL10, RPL10A, RPL13, RPL13A, RPL14, RPL15, RPL18, RPL18A, RPL21, RPL22, RPL22L1, RPL23, RPL23A, RPL24, RPL27, RPL27A, RPL28, RPL29, RPL3, RPL30, RPL31, RPL32, RPL34, RPL35, RPL35A, RPL36, RPL36A, RPL37, RPL37A, RPL38, RPL39, RPL4, RPL41, RPL5, RPL6, RPL7, RPL7A, RPL8, RPL9, RPLP0, RPLP2, RPN1, RPN2, RPS11, RPS14, RPS15, RPS15A, RPS16, RPS17, RPS18, RPS2, RPS20, RPS21, RPS24, RPS25, RPS26, RPS27, RPS27L, RPS28, RPS29, RPS3, RPS3A, RPS5, RPS6, RPS7, RPS8, RPS9, RPSA, RRAGD, RRBP1, RREB1, RSAD2, RSL1D1, RSL24D1, RSRC2, RTN4, RUVBL1, S100A1, S100A10, S100A11, S100A13, S100A9, SAMHD1, SAMSN1, SARAF, SAT1, SAT2, SCAND1, SCARB1, SCARB2, SCD, SCNM1, SDC2, SDC3, SDCBP, SDSL, SEC11C, SEC13, SEC14L1, SEC61B, SELENOK, SEMA3A, SEMA6B, SEPHS2, SEPTIN11, SERBP1, SERINC1, SERINC3, SERP1, SERPINB6, SERPINB9, SERPINF1, SERTAD1, SET, SFMBT2, SFPQ, SFXN3, SGPL1, SH2B3, SH3BGRL, SH3BGRL3, SHTN1, SIPA1L2, SKP1, SLAMF8, SLC15A3, SLC16A6, SLC17A5, SLC1A5, SLC22A23, SLC23A2, SLC25A20, SLC25A37, SLC25A4, SLC2A5, SLC30A1, SLC31A1, SLC35F6, SLC36A1, SLC39A1, SLC39A10, SLC40A1, SLC43A3, SLC44A1, SLC45A4, SLC5A3, SLC6A6, SLC7A2, SLC7A7, SLC7A8, SLC9A9, SLCO2B1, SLFN11, SMAD7, SMAP2, SMIM14, SMIM19, SMIM7, SMPDL3A, SMS, SMUG1, SNAI1, SNCA, SNF8, SNRNP35, SNRPA, SNRPB, SNRPD2, SNU13, SNW1, SNX10, SNX17, SNX18, SNX24, SNX27, SOAT1, SOCS2, SON, SORL1, SP110, SP140, SPARC, SPATS2L, SPIN1, SPP1, SPTLC2, SPTY2D1, SQLE, SRGN, SRM, SRP14, SRRM1, SRRM2, SRSF2, SRSF3, SRSF5, SRSF6, SRSF7, SSBP3, SSR3, SSU72, ST14, ST3GAL1, ST3GAL5, STAG2, STAT1, STAT2, STAT3, STK17A, STK17B, STMN1, STX11, STX6, STX7, SUMO2, SUPT16H, SUSD3, SVBP, SWAP70, SYAP1, SYCE1L, SYK, SYNCRIP, SYNGR2, SYS1, SYT4, SYTL3, TAF1D, TAF9, TAMALIN, TARS1, TAX1BP1, TAX1BP3, TBC1D4, TBCB, TCEAL4, TCERG1, TEN1, TESC, TFEC, TFPT, TFRC, TGFB1, TGFBI, TGOLN2, THBD, TIMD4, TIMM8B, TIMP2, TIPARP, TIPE2, TLE5, TLN1, TLR2, TLR4, TLR8, TM2D2, TM6SF1, TM9SF4, TMBIM6, TMED9, TMEM106B, TMEM126B, TMEM144, TMEM176A, TMEM176B, TMEM205, TMEM208, TMEM219, TMEM230, TMEM248, TMEM255A, TMEM256, TMEM37, TMEM51, TMEM59, TMEM60, TMEM70, TMEM86A, TMEM87B, TMIGD3, TMPO, TMSB10, TMSB4X, TMT1A, TNF, TNFRSF10D, TNFRSF13C, TNFRSF1A, TNFRSF1B, TNFRSF25, TNFSF13B, TNPO1, TOMM40, TOMM5, TOP2A, TP53INP1, TPD52, TPI1, TPM3, TPM4, TPP1, TRA2B, TRAPPC2L, TRDN, TREM1, TRIB1, TRIM38, TRIM56, TRIM8, TRIR, TRPS1, TSC22D3, TSEN34, TSPAN13, TSPAN15, TSPAN4, TSPO, TSTD1, TTC3, TTR, TTYH3, TUBA1A, TUBA1B, TUBA1C, TUBB2B, TUBB4B, TUFM, TUSC2, TWF1, TWF2, TXN, U2SURP, UBA6, UBALD2, UBB, UBC, UBE2G2, UBE2L6, UBE2R2, UBE2S, UBE3A, UBL3, UCP2, UFC1, UNC119, UNC5B, UQCC5, UQCR10, UQCR11, UQCRB, URI1, UROS, USF2, USP10, USP36, USP9X, UVRAG, VAMP8, VARS1, VASH1, VASP, VCAN, VCL, VCPIP1, VDAC1, VEGFA, VMP1, VSIG4, VSIR, WASF2, WBP1L, WDR26, WDR43, WDR70, WIPF1, WNT5A, WSB1, WSB2, XBP1, XPO1, YBX1, YBX3, YIPF4, YPEL3, YPEL5, YWHAE, YWHAZ, ZBED11, ZBTB1, ZC3H15, ZC3H8, ZDHHC12, ZEB2, ZFP36, ZFP36L2, ZMIZ1, ZNF124, ZNF331, ZNF688, ZNF703, ZNF704, ZNF706, ZNF91, ZYX
Column: pnas.2123476119.sd02.xlsx-Dataset_2A-Marker_genes_in_microglia_in_coculture_with_organoids_and_MGLs_in_vitro

Genes (1539): AASDHPPT, ABAT, ABCA5, ABCE1, ABHD10, ABI2, ACAP3, ACAT2, ACOT7, ACTL6B, ACTR6, ACVR1B, ACVR2A, ACVR2B, ACYP1, ADAM23, ADCY1, ADCY2, ADD2, ADGRB2, ADGRB3, ADGRG1, ADGRL3, ADGRV1, ADK, ADNP, AFDN, AFF3, AFF4, AFTPH, AGAP1, AGAP3, AGPAT4, AGPAT5, AGRN, AGTPBP1, AHSA1, AK4, AKAP6, AKAP8L, AKAP9, AKR1C1, AKT3, ALDOC, ALKBH5, AMER2, AMPH, ANK2, ANK3, ANKRD12, ANKRD13B, ANKRD46, ANKS1B, ANKS3, ANKZF1, AP1S2, AP2B1, APBA2, APBB1, APC, APC2, APLP1, APP, ARFGEF3, ARGLU1, ARHGAP21, ARHGAP33, ARHGAP5, ARHGEF10, ARHGEF12, ARHGEF7, ARHGEF9, ARID1B, ARID4B, ARIH1, ARK2C, ARL10, ARL3, ARL4A, ARL4C, ARL5B, ARMCX3, ARMH4, ARPP19, ARRDC3, ASCL1, ASGR1, ASRGL1, ASXL3, ATAD1, ATAT1, ATCAY, ATF2, ATF7IP, ATL1, ATP1A2, ATP1A3, ATP1B1, ATP1B2, ATP1B3, ATP5F1B, ATP6V0E2, ATP6V1D, ATP6V1G2, ATP8A1, ATP9A, ATXN10, ATXN3, ATXN7L3B, AUTS2, AZIN1, B4GAT1, BAALC, BAG5, BAIAP2, BASP1, BAZ1B, BAZ2B, BBC3, BBIP1, BCAN, BCAS2, BCL11A, BCL2, BCL7A, BCLAF1, BCLAF3, BEND5, BEX1, BEX2, BEX4, BEX5, BICD1, BIRC6, BLCAP, BMERB1, BNIP3, BNIP3L, BOD1L1, BPGM, BPTF, BRAF, BRD2, BRSK1, BRSK2, BRWD1, BSDC1, BTBD17, BTBD3, BTBD8, BTG1, BTG3, BUB3, C12orf76, C14orf132, C18orf32, C1orf52, C2orf69, C3orf38, C8orf33, C9orf72, CA14, CACHD1, CACNA2D1, CACNB4, CACNG8, CACYBP, CADM2, CADM3, CADM4, CADPS, CALM1, CALM2, CALY, CAMK2N1, CAMK2N2, CAMLG, CAMSAP1, CAMSAP2, CAND1, CAP2, CAPRIN1, CARHSP1, CASC3, CASK, CBFA2T2, CBLB, CBX1, CBX3, CBX5, CCDC112, CCDC136, CCDC167, CCDC181, CCDC28B, CCDC82, CCNB1IP1, CCND1, CCNI, CCNT2, CCP110, CCSAP, CCSER2, CCT2, CCT3, CCT4, CCT6A, CCT7, CCT8, CD200, CD24, CD46, CDC37L1, CDH2, CDH4, CDH8, CDK5R1, CDKL5, CDKN1B, CDKN2D, CDO1, CEBPZ, CECR2, CELF1, CELF2, CELF3, CELF4, CELF5, CELSR2, CELSR3, CENPV, CENPX, CEP126, CEP15, CEP170, CEP57, CEP68, CEP85L, CEP97, CETN2, CFAP20, CFAP298, CFAP97, CGGBP1, CHCHD2, CHCHD6, CHD2, CHD3, CHD6, CHD7, CHD9, CHERP, CHGB, CHML, CHORDC1, CHTOP, CIAO2B, CITED2, CKB, CLASP2, CLCN3, CLCN6, CLDND1, CLIP1, CLIP3, CLK1, CLK4, CLSTN1, CLU, CLVS2, CMAS, CMPK1, CMSS1, CNBP, CNIH2, CNKSR2, CNOT4, CNOT7, CNTFR, CNTN1, CNTN2, CNTNAP2, CNTNAP3B, COMMD2, COMMD6, COPS2, CORO1C, COX20, COX7A2, COX7A2L, CPE, CPEB4, CPT1C, CRABP1, CRB2, CREBRF, CREBZF, CRELD1, CRIP2, CRMP1, CRYZL1, CSDE1, CSNK1E, CSNK2A1, CSRNP3, CSTPP1, CTBP2, CTNNA2, CTNND2, CTTNBP2NL, CTXN1, CWC25, CWF19L2, CXADR, CXCR4, CXXC4, CYCS, CYFIP2, DAAM1, DACH1, DALRD3, DBN1, DCAF13, DCAF7, DCC, DCLK1, DCLK2, DCP1A, DCTN2, DCX, DDAH2, DDR1, DDX17, DDX18, DDX24, DDX5, DDX6, DEDD2, DGKE, DHCR24, DHCR7, DHPS, DHX36, DHX40, DIP2C, DIS3, DKK3, DLGAP4, DLL1, DLL3, DNAJA1, DNAJB2, DNAJB5, DNAJB6, DNAJC18, DNAJC27, DNER, DNM1L, DNM3, DOT1L, DPF1, DPH7, DPY30, DPYSL2, DPYSL3, DPYSL4, DPYSL5, DRAXIN, DST, DTD1, DTNA, DTX3, DTX4, DUSP26, DUSP4, DUSP8, DYNC1H1, DYNC1I2, DYNC1LI1, DYNC1LI2, DYNLL2, DYNLT2B, EBF1, EBP, EDIL3, EDNRB, EEF1A2, EFHC1, EFNB2, EFNB3, EHMT2, EID2B, EIF1B, EIF2S1, EIF4A1, EIF4A2, EIF4G2, ELAVL1, ELAVL2, ELAVL3, ELAVL4, ELOVL4, ELOVL6, ELP4, EMSY, ENAH, ENC1, ENO2, EPB41, EPC1, EPHA3, EPHA4, EPHA5, EPHA7, EPHB1, EPHB2, EPM2AIP1, ERBB4, ERG28, ESF1, ETFB, EXOC1, EXOC5, EXOC6, EZH2, FABP7, FADS1, FADS2, FAM117B, FAM133B, FAM169A, FAM171A2, FAM177A1, FAM181B, FAM184A, FAM204A, FAM219A, FAM227A, FAM229B, FAM241B, FAM3C, FAN1, FASN, FAT1, FAT3, FAXC, FBXO21, FBXO22, FBXW11, FBXW7, FDFT1, FDPS, FEZ1, FGD4, FGF13, FGFBP3, FGFR3, FHL1, FIGN, FIP1L1, FJX1, FKBP1B, FKBP4, FNBP1L, FNBP4, FNDC4, FOXK1, FOXK2, FOXP2, FRRS1L, FSAF1, FSD1, FSD1L, FSTL5, FUBP1, FUT9, FXR1, FXR2, FXYD6, FYN, FZD3, G3BP2, GABARAPL2, GABBR1, GABRB3, GADD45A, GADD45G, GAN, GAP43, GATAD2B, GCSH, GDAP1, GDAP1L1, GDI1, GET1, GFOD2, GGH, GIT1, GKAP1, GLCCI1, GNAI3, GNAO1, GNAZ, GNB1, GNB5, GNG2, GNG3, GNG4, GOLGA3, GOLGA4, GOLGA8B, GOLGB1, GOLM1, GOSR2, GPATCH11, GPATCH2L, GPBP1, GPC1, GPC2, GPM6A, GPM6B, GPR137C, GPR161, GPRC5B, GPS2, GREB1L, GRIA1, GRIA2, GRIA4, GRID2, GRIN2B, GSK3A, GSK3B, GSTA4, GTF2H2, GTF2I, H1-10, H2AC25, H2BC21, H3-3A, H3-3B, HABP4, HACD3, HDAC2, HDAC5, HDGFL3, HDIP1, HECTD4, HES4, HES5, HES6, HINT3, HIP1R, HLTF, HMGCR, HMGCS1, HMGXB4, HNRNPA2B1, HNRNPC, HNRNPDL, HNRNPH1, HNRNPH3, HNRNPR, HNRNPU, HOXB2, HOXB8, HPS4, HS6ST1, HSBP1, HSD17B7, HSDL1, HSF2, HSP90AA1, HSP90AB1, HSPA13, HSPA1B, HSPA4L, HSPA8, HSPA9, HSPB1, HSPE1, HSPH1, HTATSF1, HYCC2, ID4, IDH1, IDI1, IDS, IFI27L2, IFRD1, IGDCC3, IGF1R, IGFBP2, IGFBPL1, IGSF8, IK, ILDR2, ILF3, IMMP1L, INA, ING4, INO80D, INSIG1, INSM1, INTU, IP6K2, IRS2, IRX1, IRX2, IRX3, IRX5, ITGB8, ITSN1, JAKMIP2, JAM3, JMJD6, JMY, JPH4, JPT1, JUND, KALRN, KANSL1, KAT6A, KAT8, KATNAL1, KATNBL1, KBTBD6, KCNH8, KCNJ6, KCNK10, KCNQ2, KDM1A, KDM5B, KDM6B, KHDRBS1, KHDRBS3, KHSRP, KIAA0232, KIAA1549, KIAA1958, KIDINS220, KIF1A, KIF1B, KIF21A, KIF21B, KIF2A, KIF3A, KIF3C, KIF5A, KIF5C, KIFAP3, KIFBP, KITLG, KLC1, KLF12, KLF7, KLHL23, KLHL24, KLHL28, KLHL35, KLHL42, KLHL7, KLHL9, KMT2A, KMT2E, KMT5B, KMT5C, KPNA1, KPNA3, KPNA5, L1CAM, LAMP5, LAMTOR5, LARS1, LCA5, LCOR, LDLR, LDOC1, LENG8, LHX1, LIMCH1, LIN7A, LIN7C, LINGO1, LMO3, LONRF1, LONRF2, LPAR2, LPCAT4, LRCH2, LRIF1, LRIG1, LRP8, LRRC49, LRRC4C, LRRIQ1, LRRN1, LRRN3, LRRTM2, LSAMP, LSM7, LSS, LTN1, LUC7L, LUC7L3, LZTS3, MAB21L1, MACIR, MACO1, MACROH2A2, MAGEF1, MAGEH1, MAGI1, MAGI2, MAP1A, MAP1B, MAP1LC3B, MAP2, MAP2K6, MAP6, MAP9, MAPK10, MAPK6, MAPK8, MAPK8IP1, MAPK8IP2, MAPRE2, MAPRE3, MAPT, MARCHF6, MARCHF9, MARCKSL1, MARK1, MARK3, MASP1, MAST1, MATCAP1, MBOAT2, MBTPS1, MEAF6, MECP2, MED10, MED17, MED19, MED6, MEGF10, MEGF9, MEIS2, MEX3A, MFSD2A, MGST1, MIA3, MIB1, MICAL3, MIDN, MIF, MINDY2, MKRN1, MLF1, MLLT11, MLLT3, MMP15, MMUT, MN1, MOAP1, MOB1B, MOB4, MORF4L1, MORF4L2, MORN4, MRFAP1, MRPL18, MRPL42, MRPL44, MRPS26, MRPS30, MRPS5, MSANTD4, MSH2, MSI1, MSI2, MSMO1, MSX1, MT-ND1, MT-ND2, MT-ND4L, MT-ND5, MT3, MTF2, MTMR4, MTMR9, MTPN, MTSS1, MTURN, MVD, MXI1, MYEF2, MYO6, MYT1, MYT1L, N4BP2, N4BP2L2, NAA15, NAA16, NAA25, NABP2, NACAD, NADK2, NAP1L3, NAP1L4, NAPB, NARF, NAV2, NBEA, NCALD, NCAM1, NCAN, NCBP2, NCKAP1, NCKAP5, NDFIP1, NDRG4, NDUFA5, NDUFAB1, NDUFS8, NECAB2, NECAP1, NECTIN3, NEDD4L, NEFL, NEFM, NEGR1, NELFA, NELL2, NES, NETO2, NEUROD2, NF1, NFASC, NFAT5, NFXL1, NGDN, NGRN, NHLH1, NHP2, NHSL1, NICOL1, NIPSNAP1, NKAIN1, NKAIN3, NKTR, NLGN1, NLGN2, NLRP1, NME7, NMNAT2, NNAT, NOL7, NOS1AP, NOVA1, NOVA2, NPAS3, NPDC1, NPRL2, NR2F1, NR2F2, NRCAM, NREP, NRSN1, NRXN1, NRXN2, NRXN3, NSD2, NSD3, NSG1, NSG2, NSUN6, NTM, NTRK2, NTRK3, NUDC, NUDT11, NUDT21, NUDT3, NUFIP2, NUP58, NUP93, NXPE3, OBI1, ODC1, ODF2L, OGA, OLFM1, ONECUT2, ORC4, OXR1, PAFAH1B1, PAFAH1B2, PAFAH1B3, PAICS, PAIP2, PAK2, PAK3, PAK5, PALM, PANK3, PAPOLA, PARP1, PARP2, PARP6, PAWR, PAX3, PAX6, PAXBP1, PBX3, PCBP4, PCDH10, PCDH17, PCDH9, PCDHGA10, PCDHGB6, PCLO, PCMT1, PCNX4, PCSK1N, PDCD7, PDE4DIP, PDE7A, PDHX, PDLIM3, PDZD4, PEA15, PEBP1, PEG10, PFDN2, PFKM, PFN2, PGAP1, PGM2L1, PHACTR4, PHC3, PHF1, PHF14, PHF20, PHF21B, PHF3, PHF6, PHIP, PHPT1, PHYHIPL, PIAS1, PIK3R3, PIP4P1, PJA1, PJA2, PKIA, PLCH1, PLEKHA5, PLEKHA8, PLP1, PLPPR3, PLXNA1, PLXNA2, PNISR, PNMA1, PNMA2, PNN, PNPLA3, PNPLA8, PODXL2, POGK, POLE3, POLR2B, POLR2C, POU2F1, POU3F1, POU3F2, POU3F3, POU3F4, PPA1, PPAT, PPFIA2, PPFIA3, PPID, PPIG, PPM1A, PPM1K, PPM1L, PPME1, PPP1CC, PPP1R14B, PPP1R14C, PPP1R1A, PPP2CB, PPP2R1A, PPP2R2A, PPP2R2B, PPP2R3A, PPP2R5B, PPP2R5E, PPP4R2, PPP4R3A, PRAG1, PRDM2, PRDX2, PREPL, PRKAA2, PRKAB2, PRKAR2B, PRKRA, PRKX, PRMT1, PRMT2, PROX1, PRPF3, PRPF38B, PRR36, PRRC2B, PRRT2, PRTG, PSAT1, PSD3, PSIP1, PSMC6, PSMD11, PSMD3, PSMD7, PTAR1, PTBP2, PTCH1, PTGES3, PTK2, PTMS, PTN, PTOV1, PTP4A1, PTPRA, PTPRD, PTPRF, PTPRN2, PTPRS, PTPRZ1, PUM1, PURB, PURG, PWWP2A, RAB14, RAB18, RAB30, RAB33A, RAB39B, RAB3A, RAB3B, RAB3C, RAB3IP, RAB5A, RAB6A, RAB6B, RABGAP1, RAC3, RAD21, RAD23B, RALGAPA1, RALGDS, RALGPS1, RANBP1, RANBP6, RAPGEF6, RASA4, RASAL2, RB1CC1, RBBP4, RBFA, RBFOX2, RBM12B, RBM25, RBM26, RBM33, RBM39, RBM4, RBM5, RBM6, RBM8A, RBMX, RBPJ, RCN2, RCOR2, RDH11, RDX, REEP1, REEP2, RERE, RETREG2, REXO4, RFK, RFX3, RFX4, RFX7, RGMA, RGMB, RGS17, RIC3, RIMKLB, RIOK3, RIPOR2, RLIM, RND2, RND3, RNF11, RNF157, RNF168, RNF187, RNF38, RNMT, RNPS1, RO60, ROBO2, ROBO3, RORA, RPAIN, RPRD1A, RPS27L, RRAGD, RRM2B, RSBN1, RSBN1L, RSF1, RSL24D1, RSRC2, RTF1, RTN1, RTN3, RTN4, RTN4R, RUFY2, RUFY3, RUNDC3A, RUSC1, SAC3D1, SACS, SAFB, SAFB2, SALL2, SARAF, SAT2, SATB1, SBF2, SBK1, SBNO1, SC5D, SCAI, SCAMP1, SCAPER, SCD, SCD5, SCG2, SCG3, SCN2A, SCN3A, SCN3B, SCOC, SCRN1, SCRT2, SDK2, SDR39U1, SEC11C, SEC61A2, SECISBP2, SELENOI, SELENOK, SELENOS, SEMA5B, SEMA6A, SENP7, SEPTIN3, SERINC1, SESTD1, SET, SETD5, SEZ6L, SEZ6L2, SF1, SF3B1, SF3B2, SFPQ, SFXN1, SGCB, SGIP1, SGTA, SH3BP4, SHANK2, SHOC2, SHPRH, SINHCAF, SKA2, SKIC3, SKP1, SLAIN1, SLC16A14, SLC1A2, SLC1A3, SLC22A17, SLC25A1, SLC25A29, SLC25A36, SLC25A4, SLC35F1, SLC36A4, SLC39A6, SLC4A7, SLC4A8, SLC5A3, SLC6A8, SLCO3A1, SLF1, SLIT1, SLITRK5, SMARCA4, SMARCA5, SMARCD1, SMC3, SMNDC1, SNAP25, SNAP91, SNAPC3, SNRNP200, SNRNP27, SNRNP70, SNRPA1, SNRPN, SNU13, SNX10, SOCS4, SOCS7, SOD1, SON, SORBS2, SOX11, SOX12, SOX2, SOX3, SOX4, SOX9, SP4, SPAG9, SPARCL1, SPATA13, SPEN, SPG7, SPSB3, SPTAN1, SPTBN1, SQLE, SRCIN1, SREBF2, SREK1IP1, SRGAP1, SRGAP3, SRP9, SRPK2, SRRM1, SRRM3, SRRM4, SRSF10, SRSF11, SRSF4, SS18L1, SSB, SSBP2, SSTR2, ST8SIA1, ST8SIA2, STARD3NL, STARD4, STAU2, STIP1, STMN1, STMN2, STMN3, STMN4, STOX2, STRAP, STRBP, STXBP1, SUCLG1, SUCO, SUGT1, SULT4A1, SV2A, SVIP, SYF2, SYNC, SYNE2, SYNGAP1, SYP, SYT1, SYT11, SYT13, SYT14, SYT4, TACC2, TAF1D, TAF7, TAFA5, TAGLN3, TAOK1, TARS3, TAX1BP1, TBCB, TBCE, TBPL1, TCAF1, TCEA1, TCEAL2, TCEAL4, TCEAL7, TCERG1, TCF12, TCF7L2, TCP1, TEAD1, TENM2, TERF2IP, TET1, TFAM, TFAP2A, TFAP2B, TFDP2, THAP2, THRA, THSD7A, THUMPD1, TIAL1, TIMM44, TIPRL, TLCD3B, TLE1, TM2D3, TMEM106B, TMEM132A, TMEM14A, TMEM151B, TMEM161B, TMEM178B, TMEM259, TMEM35A, TMEM47, TMEM50B, TMEM59L, TMEM68, TMEM97, TMSB15A, TNIK, TNKS, TNPO1, TNRC6A, TNRC6B, TNRC6C, TOGARAM1, TOMM20, TOMM40, TOP1, TOP2B, TOX, TOX3, TP53BP1, TRA2B, TRAF4, TRAP1, TRAPPC2B, TRIB2, TRIM13, TRIM2, TRIM23, TRIM24, TRIM28, TRIM36, TRIM37, TRIM52, TRMT11, TRMT112, TSC22D1, TSLIG3B, TSPAN13, TSPAN18, TSPAN3, TSPAN7, TSPYL4, TTBK2, TTC19, TTC3, TTC9B, TTLL7, TTR, TTYH1, TUBA1A, TUBB, TUBB2A, TUBB2B, TUBB3, TUBB4A, TULP4, TUSC3, TUT4, TXLNG, TXNDC16, TXNL1, UBA1, UBA6, UBE2E3, UBE2G2, UBE2I, UBE2O, UBE2V2, UBL3, UBN2, UBQLN1, UBR3, UBXN7, UCHL1, UFSP2, UNC119, UNC13B, UNCX, UPF2, UQCC6, USP10, USP11, USP22, USP49, VAMP2, VANGL2, VAPA, VASH2, VAT1L, VBP1, VDAC2, VEZF1, VEZT, VPS37D, VPS72, VSTM2L, WASF1, WDR11, WDR17, WDR47, WDR54, WDR82, WLS, WNK2, WNK3, WNT7B, WSB1, WSCD1, WWC1, XIAP, XKR4, XKR6, XPO1, XPR1, YAF2, YBX1, YPEL1, YTHDC1, YWHAE, YWHAG, YWHAQ, YWHAZ, ZBTB10, ZBTB16, ZBTB18, ZBTB20, ZBTB21, ZBTB35, ZBTB37, ZBTB41, ZBTB43, ZBTB8B, ZC2HC1A, ZC3H15, ZC3H8, ZCCHC17, ZDBF2, ZFHX4, ZFP14, ZFPL1, ZFR, ZIC1, ZIC2, ZIC4, ZIC5, ZKSCAN1, ZMAT3, ZMYM2, ZNF138, ZNF160, ZNF195, ZNF219, ZNF226, ZNF24, ZNF25, ZNF254, ZNF292, ZNF322, ZNF33A, ZNF37A, ZNF397, ZNF428, ZNF445, ZNF451, ZNF462, ZNF483, ZNF493, ZNF512, ZNF532, ZNF536, ZNF579, ZNF608, ZNF620, ZNF638, ZNF644, ZNF664, ZNF669, ZNF675, ZNF678, ZNF711, ZNF714, ZNF721, ZNF738, ZNF791, ZNF821, ZNF830, ZNF844, ZNF891, ZNF91, ZNF92, ZRANB2, ZSCAN18, ZYG11B
Column: pnas.2123476119.sd01.xlsx-Dataset_1A-Marker_genes_of_clusters_in_the_organoid-microglia_coculture_neuroectoderm

Genes (876): A1BG, ACBD3, ACTA2, ACTB, ACTG1, ACTN1, ADAM12, ADAMTS1, ADAMTS12, ADAMTS5, ADAMTS9, ADD3, ADGRA2, ADGRL2, ADH5, ADM, AEBP1, AGT, AHCY, AHNAK, AKAP12, ALCAM, ALDH18A1, ALDH1A1, ALDH1A3, AMOT, AMOTL1, ANGPTL2, ANP32B, ANTXR2, ANXA2, ANXA6, ARCN1, ARF4, ARFGAP1, ARHGAP10, ARHGAP24, ARHGAP28, ARHGAP29, ARHGAP42, ARID5B, ARL1, ARMCX2, ASPN, ASS1, ATF3, ATF4, B4GALT1, BCAT1, BCL7C, BEX3, BGN, BICC1, BIN1, BMP1, BMP4, BNC2, BOC, BST2, BTF3, C11orf96, C12orf57, C1QTNF4, C1R, C1S, C1orf54, C7, CALD1, CALR, CALU, CAPN2, CAPN6, CAPNS1, CAST, CAVIN1, CCDC102B, CCDC3, CCDC8, CCDC80, CCL2, CCN1, CCN2, CCND2, CCND3, CCNL1, CCS, CD151, CD164, CD248, CD63, CD81, CD99, CDC42EP1, CDC42EP5, CDH11, CDK4, CDKN1C, CEBPD, CERCAM, CFDP1, CFH, CFI, CIRBP, CKAP4, CLEC11A, CLIC1, CLINT1, CLMN, CLMP, CNN2, CNN3, CNTLN, COL11A1, COL12A1, COL14A1, COL15A1, COL16A1, COL18A1, COL1A1, COL1A2, COL21A1, COL23A1, COL25A1, COL26A1, COL3A1, COL4A1, COL4A2, COL5A1, COL5A2, COL6A1, COL6A2, COL6A3, COL9A3, COLEC12, COPZ2, CPE, CPXM1, CRABP2, CREB3L1, CRISPLD1, CRTAP, CSRNP1, CSRP1, CSRP2, CTDSP2, CTDSPL, CTSC, CTSK, CXCL12, CXCL14, CXCL2, CYGB, CYP1B1, DCN, DCTD, DDOST, DDR2, DIO3, DKK2, DLC1, DLK1, DMAC1, DNAJB1, DNAJC1, DOCK1, DPH5, DPT, DSTN, DUSP5, DZIP1, EBF2, EBPL, EDNRA, EEF1A1, EEF1B2, EEF1D, EFEMP2, EGFL6, EGFL7, EGFR, EGLN3, EGR1, EGR2, EHD2, EIF2AK4, EIF3A, EIF3E, EIF3K, EIF4E2, EIF4EBP1, ELK3, ELN, EMILIN1, EML4, EMP1, EMP2, EMP3, ENPP1, EPB41L2, EPHB4, EPHX1, EPRS1, EPS8, ERLEC1, ESD, ETS1, EVA1B, F2R, FAAP20, FAM110B, FAM114A1, FAM43A, FAP, FAU, FBL, FBLIM1, FBLN1, FBLN2, FBLN5, FBN1, FBN2, FBXO17, FERMT2, FGF7, FGFR1, FHL2, FHL3, FIBIN, FILIP1, FILIP1L, FKBP10, FKBP14, FKBP7, FKBP9, FLNA, FLRT2, FN1, FNDC3B, FNDC5, FOS, FOSB, FOXC1, FOXO1, FOXP1, FRMD6, FST, FSTL1, FXYD1, FZD2, GADD45B, GALK1, GAS1, GAS2, GATA6, GBP1, GDI2, GEM, GJA1, GLI3, GLIPR2, GLT8D1, GLT8D2, GNG11, GNG12, GNL3, GOLIM4, GPC3, GPC6, GPX8, GREM1, GSN, GSTM3, GSTP1, GUCY1A1, GUCY1B1, GXYLT1, GXYLT2, GYPC, H1-0, HAS2, HDAC7, HDDC2, HDLBP, HEBP1, HES1, HGF, HIC1, HMCN1, HMGA2, HNRNPA1, HNRNPA1L3, HOPX, HOXA10, HOXB4, HOXC8, HOXD8, HSP90AB1, HSP90B1, HSPA5, HSPB6, HSPG2, HTRA1, IAH1, ID1, IER2, IER3, IER5L, IFI16, IFITM1, IFITM2, IFITM3, IFT20, IGDCC4, IGF1, IGF2BP2, IGFBP2, IGFBP3, IGFBP4, IGFBP5, IGFBP6, IGFBP7, IKBIP, IL11RA, IL1R1, IL27RA, IL32, IL6ST, IMPDH2, INHBA, INKA1, IRF1, ISLR, ITGA5, ITGA8, ITGB1, ITM2A, ITM2C, ITPRIPL2, JCAD, JUN, JUNB, JUND, KANK2, KANK4, KAT6B, KCNE4, KDELR1, KDELR2, KDELR3, KLF10, KLF2, KLF4, KRT18, KRT8, KRTCAP2, LAMA4, LAMB1, LAMC1, LAPTM4A, LAPTM4B, LBH, LDB2, LDHA, LEF1, LGALS1, LGALS3, LHFPL2, LHFPL6, LIMA1, LITAF, LMAN1, LMNA, LOX, LOXL1, LOXL2, LPAR1, LPAR4, LRIG3, LRP1, LRRC17, LTBP1, LTBP3, LTBP4, LUM, LXN, LY6E, LY6H, MAFF, MAGED1, MAGED2, MAN1A1, MANF, MAP1LC3A, MAP4, MAP7D3, MARVELD1, MATN2, MCC, MDFI, MDFIC, MDK, MEIS1, MESD, MEST, MFAP2, MFAP4, MFGE8, MGP, MME, MMP11, MMP16, MMP2, MMP23B, MORC4, MOXD1, MPST, MRC2, MRPL14, MTHFD2, MXRA5, MXRA8, MYADM, MYC, MYDGF, MYH10, MYL9, MYLIP, MYLK, MYO1B, MYO1C, MZT2A, MZT2B, NACA, NAP1L1, NAV3, NBL1, NBPF14, NDUFA11, NEK6, NENF, NET1, NEXN, NFATC4, NFE2L2, NFIB, NFIC, NFIX, NFKBIA, NFKBIZ, NHERF2, NID1, NID2, NKAIN4, NKD2, NME3, NME4, NNMT, NOP53, NOTCH2, NOTCH3, NPM1, NPM3, NPR3, NPW, NR3C1, NR4A1, NRP2, NSA2, NUCB1, NUCB2, NUCLEOLIN, NUPR1, NYNRIN, OAF, OGN, OLFM2, OLFML1, OLFML2B, OLFML3, OSR1, OSR2, OST4, OSTC, P3H1, P3H3, P3H4, P4HA1, P4HA2, P4HB, PABPC4, PACSIN3, PALLD, PAMR1, PARD3, PARVA, PBX1, PCDH18, PCDH7, PCOLCE, PDE5A, PDGFC, PDGFRA, PDGFRB, PDGFRL, PDIA3, PDIA6, PDLIM1, PDLIM2, PDLIM4, PDLIM7, PDS5B, PDZRN3, PEAR1, PEG10, PENK, PGM1, PHACTR2, PHB1, PHGDH, PHLDA1, PHLDA3, PHLDB2, PI15, PIEZO2, PIK3R1, PKDCC, PKIG, PLAC9, PLAGL1, PLAT, PLEKHA4, PLEKHH2, PLIN3, PLK2, PLOD1, PLPP1, PLPP3, PLS3, PLSCR4, PLXDC1, PMEPA1, PMP22, PNRC1, POFUT2, POGLUT3, POSTN, PPFIBP1, PPIB, PPIC, PPP1R15A, PRAF2, PRDX4, PRICKLE1, PRKG1, PRRX1, PRRX2, PRSS23, PRSS35, PSMB5, PTGFR, PTGFRN, PTGIR, PTGIS, PTGR1, PTH1R, PTK7, PTN, PTX3, PXDN, PYCR1, QPRT, RAB13, RAB34, RABAC1, RACK1, RAI14, RAMP2, RARG, RARRES2, RASL11B, RASSF8, RBM3, RBMS1, RBMS3, RBP1, RBPMS, RCN1, RCN3, RCOR1, RDH10, RERG, REXO2, RFTN1, RGL1, RGS3, RHOBTB3, RHOC, RHOJ, RHOU, RNF150, ROCK2, ROR1, RPL10, RPL10A, RPL11, RPL12, RPL13, RPL13A, RPL14, RPL15, RPL17, RPL18, RPL18A, RPL19, RPL21, RPL22, RPL22L1, RPL23, RPL23A, RPL24, RPL26, RPL27, RPL27A, RPL28, RPL29, RPL3, RPL30, RPL31, RPL32, RPL34, RPL35, RPL35A, RPL36, RPL36A, RPL37, RPL37A, RPL38, RPL39, RPL4, RPL41, RPL5, RPL6, RPL7, RPL7A, RPL8, RPL9, RPLP0, RPLP1, RPLP2, RPS10, RPS11, RPS12, RPS13, RPS14, RPS15, RPS15A, RPS16, RPS17, RPS18, RPS2, RPS20, RPS21, RPS23, RPS24, RPS25, RPS26, RPS27, RPS27A, RPS28, RPS29, RPS3, RPS3A, RPS4X, RPS4Y1, RPS5, RPS6, RPS7, RPS8, RPS9, RPSA, RRAS, RRBP1, RSPO3, RTL8C, RYK, S100A11, S100A13, S1PR3, SAMD11, SAR1A, SAV1, SCARA3, SCN7A, SDF4, SEC11A, SEC13, SEC22B, SEC24D, SEC31A, SEC61B, SEC61G, SELENBP1, SELENOM, SEMA5A, SEPTIN10, SEPTIN11, SEPTIN6, SEPTIN7, SEPTIN9, SERF2, SERPINE1, SERPINE2, SERPINF1, SERPING1, SERPINH1, SERTAD1, SERTAD3, SESN3, SFRP1, SFRP2, SFRP4, SGCD, SH3BP5, SHC1, SHC2, SHMT2, SIGIRR, SIX1, SLC1A5, SLC25A6, SLC2A3, SLC39A7, SLIT2, SLIT3, SMAD1, SMAD3, SMAD5, SMARCA1, SMARCA2, SMIM3, SMOC2, SNAI2, SNCAIP, SNRPD2, SOCS1, SOCS3, SORBS3, SPARC, SPARCL1, SPATS2L, SPON1, SPRY1, SPRY2, SPTBN1, SRM, SRPX, SRPX2, SRSF3, SSBP4, SSPN, SSR2, SSR3, SSR4, STAT3, STING1, STK3, STOM, STRA6, SUB1, SULF1, SULF2, SULT1E1, SURF4, SVIL, SWI5, SYDE2, SYNPO, TAGLN, TAMALIN, TBC1D8B, TBL2, TBX2, TBX3, TCEAL8, TCEAL9, TCF21, TCF4, TCF7L1, TES, TFG, TFPI, TFPI2, TGFB1I1, TGFB2, TGFB3, TGFBI, TGFBR3, THBS1, THBS2, THY1, TIMM13, TIMP1, TIMP3, TJP1, TLE2, TLE5, TLN2, TMED3, TMED9, TMEFF2, TMEM100, TMEM109, TMEM119, TMEM141, TMEM167A, TMEM214, TMEM263, TMEM45A, TMEM54, TMEM9, TMEM98, TNC, TNFAIP6, TNFRSF1A, TNS2, TNS3, TP53I3, TPM1, TPM2, TPM4, TPT1, TRAM1, TRIL, TRIOBP, TRIP6, TSC22D1, TSC22D3, TSHZ2, TSPAN4, TSPAN5, TUBB6, TWIST1, TWIST2, TXLNA, TXN, TXNIP, TXNL4A, UACA, UGCG, UGDH, UROD, USP46, VASN, VCAM1, VCAN, VCL, VGLL4, VIM, VWA1, WASF2, WIF1, WLS, WNT11, WWTR1, XBP1, YBX3, YIF1A, YIPF5, ZCCHC24, ZEB1, ZFHX4, ZFP36, ZFP36L1, ZNF385D, ZNF503, ZYX
Column: pnas.2123476119.sd01.xlsx-Dataset_1B-Marker_genes_of_clusters_in_the_organoid-microglia_coculture_mesenchym

Paper: PMC9618131 (part 2 of 4)
